Gene lists read by software from the paper's tables and supplementary files (Rummagene). Names were converted to human gene symbols, whatever the organism studied; row order is not kept.

Genes (21): GRM5 IL1R1 INS LIG1 P4HB PBK PFKFB2 PNKP RABAC1 RAD50 RAPGEF5 RELA SCN5A SLC14A1 SLC1A5 SLC39A2 SMAD2 SOD1 SRSF4 STK16 TFPI2
Column: pone.0123047.s005.xlsx-Table_S4_C5_MF_trt_5_-_trt_0-Unnamed_242
Caption: Romer Molecular Function gene set analysis comparing 5 mg/kg morphine (trt5) to control (trt0).(XLSX)  Click here for additional data file

Genes (21): GRM6 IL22RA1 INSL3 LIG3 NDC1 PAH PCYT1A PFKL PRKACB RAD51 RAD9A RAPGEF6 RELB SCN7A SLC14A2 SLC1A6 SLC3A2 SMARCA2 SPARC SSB STK17A
Column: pone.0123047.s005.xlsx-Table_S4_C5_MF_trt_5_-_trt_0-Unnamed_243
Caption: Romer Molecular Function gene set analysis comparing 5 mg/kg morphine (trt5) to control (trt0).(XLSX)  Click here for additional data file

Genes (21): GRM7 IL22RA2 INSL4 LIG4 PCYT1B PDHA2 PFKM PRKACG RAPGEFL1 RASSF1 REXO2 RFX1 SCN9A SLC15A1 SLC1A7 SLC40A1 SMARCA4 SPHK1 STAU1 STK17B TPM1
Column: pone.0123047.s005.xlsx-Table_S4_C5_MF_trt_5_-_trt_0-Unnamed_244
Caption: Romer Molecular Function gene set analysis comparing 5 mg/kg morphine (trt5) to control (trt0).(XLSX)  Click here for additional data file

Genes (21): GRM8 IL27RA IRS1 LMO1 PCYT2 PDHB PFKP PRKAG1 RASA1 RELA RFX3 RNASE1 SCNN1B SLC15A2 SLC20A1 SLC4A1 SMARCC1 SPOCK2 STAU2 TPM2 WHR1
Column: pone.0123047.s005.xlsx-Table_S4_C5_MF_trt_5_-_trt_0-Unnamed_245
Caption: Romer Molecular Function gene set analysis comparing 5 mg/kg morphine (trt5) to control (trt0).(XLSX)  Click here for additional data file

Genes (20): GRPR IL2RA JAG2 LMO4 PDGFRA PDIA5 PGK1 PRKAG3 RASA2 RGMB RLF RNASE2 SCNN1D SLC16A1 SLC20A2 SLC4A11 SMARCC2 STK3 SUPV3L1 TPM4
Column: pone.0123047.s005.xlsx-Table_S4_C5_MF_trt_5_-_trt_0-Unnamed_246
Caption: Romer Molecular Function gene set analysis comparing 5 mg/kg morphine (trt5) to control (trt0).(XLSX)  Click here for additional data file

Genes (21): GUCY1A1 IL2RB JAK2 LMX1B PDGFRB PGK2 PHGDH PRKCB RASA3 RILPL2 RNASE3 RNF4 SCNN1G SLC16A2 SLC22A1 SLC4A2 SMARCD1 SRPK1 STK36 SURF6 TTN
Column: pone.0123047.s005.xlsx-Table_S4_C5_MF_trt_5_-_trt_0-Unnamed_247
Caption: Romer Molecular Function gene set analysis comparing 5 mg/kg morphine (trt5) to control (trt0).(XLSX)  Click here for additional data file

Genes (20): GUCY1B1 IL2RG JAKMIP1 LYL1 PDGFRL PHKA1 PHYH PRKCE RASA4 RNASE6 ROBO1 RORB SEC61B SLC16A4 SLC22A11 SLC4A3 SMARCD2 SRPK2 STK38 SYNCRIP
Column: pone.0123047.s005.xlsx-Table_S4_C5_MF_trt_5_-_trt_0-Unnamed_248
Caption: Romer Molecular Function gene set analysis comparing 5 mg/kg morphine (trt5) to control (trt0).(XLSX)  Click here for additional data file

Genes (21): GUCY2D IL31RA JMJD1C LZTR1 PDK1 PHKA2 PLOD2 PRKCG RASAL1 RNASE7 ROBO2 RUNX1 SERINC1 SLC16A6 SLC22A12 SLC4A4 SMARCD3 STIM1 STK38L TARBP1 TUBE1
Column: pone.0123047.s005.xlsx-Table_S4_C5_MF_trt_5_-_trt_0-Unnamed_249
Caption: Romer Molecular Function gene set analysis comparing 5 mg/kg morphine (trt5) to control (trt0).(XLSX)  Click here for additional data file

Genes (21): GUCY2F IL3RA KNG1 LZTS1 PDK2 PHKG2 PLOD3 PRKCH RASAL2 RNASE8 ROCK1 RUNX1T1 SFTPA1 SLC16A7 SLC22A13 SLC5A1 SMARCE1 STK11 STK4 TARBP2 TUBG1
Column: pone.0123047.s005.xlsx-Table_S4_C5_MF_trt_5_-_trt_0-Unnamed_250
Caption: Romer Molecular Function gene set analysis comparing 5 mg/kg morphine (trt5) to control (trt0).(XLSX)  Click here for additional data file

Genes (21): HCRTR2 IL4R LAG3 MAFA PDK3 PI4K2A POR PRKCI RASGRP3 RNASEH1 RPP14 RUNX3 SHROOM2 SLC16A8 SLC22A14 SLC5A2 SND1 STK3 STRADA TEP1 TUBG2
Column: pone.0123047.s005.xlsx-Table_S4_C5_MF_trt_5_-_trt_0-Unnamed_251
Caption: Romer Molecular Function gene set analysis comparing 5 mg/kg morphine (trt5) to control (trt0).(XLSX)  Click here for additional data file

Genes (21): HLA-DOA IL5RA LANCL1 MAML3 PDK4 PI4KA PPOX PRKCZ RASGRP4 RNASEH2A RRAGA RXRA SLC10A1 SLC17A1 SLC22A2 SLC5A3 SNW1 STK38 STRADB TIA1 VILL
Column: pone.0123047.s005.xlsx-Table_S4_C5_MF_trt_5_-_trt_0-Unnamed_252
Caption: Romer Molecular Function gene set analysis comparing 5 mg/kg morphine (trt5) to control (trt0).(XLSX)  Click here for additional data file

Genes (21): HLA-DOB IL6R LCK MAP1S PDPK1 PI4KB PRDX2 PRKD1 RCBTB2 RPP30 RUVBL2 SALL1 SLC10A2 SLC17A2 SLC22A3 SLC5A5 SOX10 STK38L TAB1 TIAL1 VIM
Column: pone.0123047.s005.xlsx-Table_S4_C5_MF_trt_5_-_trt_0-Unnamed_253
Caption: Romer Molecular Function gene set analysis comparing 5 mg/kg morphine (trt5) to control (trt0).(XLSX)  Click here for additional data file

Genes (20): HLA-DPB1 IL6ST LRPAP1 MAX PDXK PIK3C2A PRDX3 PRKD3 RCC1 RPP38 S100A1 SCAND1 SLC11A2 SLC17A3 SLC22A4 SLC5A6 SP4 STK4 TAF1 TLR3
Column: pone.0123047.s005.xlsx-Table_S4_C5_MF_trt_5_-_trt_0-Unnamed_254
Caption: Romer Molecular Function gene set analysis comparing 5 mg/kg morphine (trt5) to control (trt0).(XLSX)  Click here for additional data file

Genes (20): HLA-DQA1 IL7R MADD MBD1 PFKFB1 PIK3C3 PRDX4 PRKX RCVRN RPP40 S100A11 SCMH1 SLC12A1 SLC17A4 SLC22A6 SLC5A7 SRCAP TAF1L TCHH TLR7
Column: pone.0123047.s005.xlsx-Table_S4_C5_MF_trt_5_-_trt_0-Unnamed_255
Caption: Romer Molecular Function gene set analysis comparing 5 mg/kg morphine (trt5) to control (trt0).(XLSX)  Click here for additional data file

Genes (19): HLA-DRB3 IL9R MBD2 MBL2 PFKFB2 PIK3CA PRODH RECK S100A6 SBF1 SCML1 SLC12A2 SLC17A5 SLC22A7 SLC6A2 SRF TAOK2 TESC TLR8
Column: pone.0123047.s005.xlsx-Table_S4_C5_MF_trt_5_-_trt_0-Unnamed_256
Caption: Romer Molecular Function gene set analysis comparing 5 mg/kg morphine (trt5) to control (trt0).(XLSX)  Click here for additional data file

Genes (20): HLA-DRB4 INSR MBD3 MED1 PFKL PIK3CB PTGS1 PTK2B RENBP S100B SCML2 SLC12A3 SLC17A7 SLC22A8 SLC6A5 SMPD1 SSX1 TAOK3 TGM3 TLR9
Column: pone.0123047.s005.xlsx-Table_S4_C5_MF_trt_5_-_trt_0-Unnamed_257
Caption: Romer Molecular Function gene set analysis comparing 5 mg/kg morphine (trt5) to control (trt0).(XLSX)  Click here for additional data file

Genes (20): HLA-DRB5 INTS6 MBD4 MED12 PFKM PIK3CG PTK6 PYCR1 RFC1 SAV1 SHOX SLC12A4 SLC18A1 SLC23A1 SLC6A6 SMPD2 STAT3 TEK THBD TRA2B
Column: pone.0123047.s005.xlsx-Table_S4_C5_MF_trt_5_-_trt_0-Unnamed_258
Caption: Romer Molecular Function gene set analysis comparing 5 mg/kg morphine (trt5) to control (trt0).(XLSX)  Click here for additional data file

Genes (20): HLA-E KDR MCM2 MED13 PFKP PIK3R2 PTK7 QDPR RGS1 SCAND1 SIM1 SLC12A7 SLC18A2 SLC23A2 SLC6A8 SMPD4 STK36 TESK1 THBS3 TRNT1
Column: pone.0123047.s005.xlsx-Table_S4_C5_MF_trt_5_-_trt_0-Unnamed_259
Caption: Romer Molecular Function gene set analysis comparing 5 mg/kg morphine (trt5) to control (trt0).(XLSX)  Click here for additional data file

Genes (20): HLA-F KIR2DL4 MCM3 MED14 PGK1 PIK3R3 PXK QSOX1 RGS11 RO60 SCHIP1 SIM2 SLC12A9 SLC18A3 SLC25A1 SLC6A9 STK4 STS TESK2 THBS4
Column: pone.0123047.s005.xlsx-Table_S4_C5_MF_trt_5_-_trt_0-Unnamed_260
Caption: Romer Molecular Function gene set analysis comparing 5 mg/kg morphine (trt5) to control (trt0).(XLSX)  Click here for additional data file

Genes (20): HLA-G KIR3DL1 MCM3AP MED16 PGK2 PIKFYVE RDH10 RGS12 RIPK1 SCUBE1 SLC13A2 SLC19A2 SLC25A10 SLC26A3 SLC8A1 SUB1 SULF1 TGFA TIMM10 TXNL4A
Column: pone.0123047.s005.xlsx-Table_S4_C5_MF_trt_5_-_trt_0-Unnamed_261
Caption: Romer Molecular Function gene set analysis comparing 5 mg/kg morphine (trt5) to control (trt0).(XLSX)  Click here for additional data file

Genes (20): HPGD KISS1R MCM7 MED17 PGS1 PIM1 RDH11 RGS14 RIPK2 SDCBP2 SLC13A4 SLC1A1 SLC25A11 SLC2A4RG SLC9A1 SUFU SULF2 TGFBR1 TIMM13 XPOT
Column: pone.0123047.s005.xlsx-Table_S4_C5_MF_trt_5_-_trt_0-Unnamed_262
Caption: Romer Molecular Function gene set analysis comparing 5 mg/kg morphine (trt5) to control (trt0).(XLSX)  Click here for additional data file

Genes (19): HRH1 MECOM MED24 PHKA1 PIM2 RDH12 RGS16 RIPK3 SH3GL2 SLC14A1 SLC1A2 SLC25A12 SLC9A2 SMARCA4 SYNJ1 TADA2A TGFBR2 TIMM8B ZFP36
Column: pone.0123047.s005.xlsx-Table_S4_C5_MF_trt_5_-_trt_0-Unnamed_263
Caption: Romer Molecular Function gene set analysis comparing 5 mg/kg morphine (trt5) to control (trt0).(XLSX)  Click here for additional data file

Genes (20): HRH2 KLRB1 MECP2 MED30 PHKA2 PINK1 RDH16 RGS2 RIPK4 SH3GL3 SLC14A2 SLC1A3 SLC25A13 SLC9A3 SNAPC2 TAF4 TIE1 TIMM50 TIMM9 ZFP36L1
Column: pone.0123047.s005.xlsx-Table_S4_C5_MF_trt_5_-_trt_0-Unnamed_264
Caption: Romer Molecular Function gene set analysis comparing 5 mg/kg morphine (trt5) to control (trt0).(XLSX)  Click here for additional data file

Genes (19): HRH3 KLRC1 MED4 MGMT PHKG2 PIP4K2B RDH5 RGS20 ROCK1 SH3GLB1 SLC15A1 SLC1A4 SLC25A15 SLC9A5 SNAPC4 TAF4B TLK1 TP53 ZNF239
Column: pone.0123047.s005.xlsx-Table_S4_C5_MF_trt_5_-_trt_0-Unnamed_265
Caption: Romer Molecular Function gene set analysis comparing 5 mg/kg morphine (trt5) to control (trt0).(XLSX)  Click here for additional data file

Genes (20): HTR1A KLRC2 MIF MLF1 PI4K2A PKLR RDH8 RGS3 ROCK2 SLC15A2 SLC1A5 SLC25A19 SLC9A6 SLC9A7 SNAPC5 TAF7 TLK2 TPD52 TPTE ZNF346
Column: pone.0123047.s005.xlsx-Table_S4_C5_MF_trt_5_-_trt_0-Unnamed_266
Caption: Romer Molecular Function gene set analysis comparing 5 mg/kg morphine (trt5) to control (trt0).(XLSX)  Click here for additional data file

Genes (20): CAPN15 HTR1B KLRC3 MLH1 MMS19 PI4KA PKM RETSAT RGS4 ROR1 SLC16A1 SLC1A6 SLC25A22 SLC9A7 SMAD3 TAF9 TNIK TPT1 TREX1 ZNF638
Column: pone.0123047.s005.xlsx-Table_S4_C5_MF_trt_5_-_trt_0-Unnamed_267
Caption: Romer Molecular Function gene set analysis comparing 5 mg/kg morphine (trt5) to control (trt0).(XLSX)  Click here for additional data file

Genes (20): HTR1D KLRD1 MLH3 MSN PI4KB PLK1 RGS5 ROR2 SARDH SLC16A2 SLC1A7 SLC25A3 SLCO1A2 SMAD4 SOX13 TBPL1 TNK2 TREX2 TRIM27 ZRANB2
Column: pone.0123047.s005.xlsx-Table_S4_C5_MF_trt_5_-_trt_0-Unnamed_268
Caption: Romer Molecular Function gene set analysis comparing 5 mg/kg morphine (trt5) to control (trt0).(XLSX)  Click here for additional data file

Genes (19): HTR1E KLRF1 MLLT1 MSTN PIGF PLK3 RGS6 RPS6KA1 SC5D SLC16A4 SLC20A1 SLC25A4 SLCO1B1 SMARCA4 SOX14 TCERG1 TP53RK TRPS1 UCHL1
Column: pone.0123047.s005.xlsx-Table_S4_C5_MF_trt_5_-_trt_0-Unnamed_269
Caption: Romer Molecular Function gene set analysis comparing 5 mg/kg morphine (trt5) to control (trt0).(XLSX)  Click here for additional data file

Genes (18): HTR1F LANCL1 MNT MTSS1 PIGG PLK4 RGS9 RPS6KA2 SCD SLC16A6 SLC20A2 SLC25A5 SLCO1B3 SMURF2 SOX4 TDP2 TRIB1 UCHL3
Column: pone.0123047.s005.xlsx-Table_S4_C5_MF_trt_5_-_trt_0-Unnamed_270
Caption: Romer Molecular Function gene set analysis comparing 5 mg/kg morphine (trt5) to control (trt0).(XLSX)  Click here for additional data file

Genes (18): HTR2A LDLR MUC4 PIK3C2A PMVK RHOH RPS6KA3 SDHA SLC16A7 SLC22A1 SLC26A4 SNRPN SOX5 STX1B TFAP2A TRIB2 TSSK2 USP12
Column: pone.0123047.s005.xlsx-Table_S4_C5_MF_trt_5_-_trt_0-Unnamed_271
Caption: Romer Molecular Function gene set analysis comparing 5 mg/kg morphine (trt5) to control (trt0).(XLSX)  Click here for additional data file

Genes (19): HTR2B LGALS3BP MPG MYD88 PIK3C3 PNKP RIMS1 RPS6KA5 SDHD SLC16A8 SLC22A11 SLC28A2 SNX6 SP1 SURF1 TFAP2B TRIM27 TSSK3 USP21
Column: pone.0123047.s005.xlsx-Table_S4_C5_MF_trt_5_-_trt_0-Unnamed_272
Caption: Romer Molecular Function gene set analysis comparing 5 mg/kg morphine (trt5) to control (trt0).(XLSX)  Click here for additional data file

Genes (19): HTR3B LIFR MRE11 NAMPT PIK3CA PRKACB RNH1 RPS6KB2 SLC17A1 SLC22A12 SLC29A1 SOD1 SOX10 SP140 TFAP4 TRAPPC10 TRIO TSSK4 USP29
Column: pone.0123047.s005.xlsx-Table_S4_C5_MF_trt_5_-_trt_0-Unnamed_273
Caption: Romer Molecular Function gene set analysis comparing 5 mg/kg morphine (trt5) to control (trt0).(XLSX)  Click here for additional data file

Genes (18): HTR4 LILRA1 MSC NCK1 PIK3CB PRKACG RPS6KC1 RTKN SLC17A2 SLC22A13 SLC29A2 SOD2 SP1 SPI1 TFB2M TRPC1 TSSK6 USP5
Column: pone.0123047.s005.xlsx-Table_S4_C5_MF_trt_5_-_trt_0-Unnamed_274
Caption: Romer Molecular Function gene set analysis comparing 5 mg/kg morphine (trt5) to control (trt0).(XLSX)  Click here for additional data file

Genes (19): HTR5A LILRB3 MSH2 NCOA6 PIK3CG PRKAG1 RUNDC3A RYK SLC17A3 SLC22A14 SLC2A1 SPR SREBF1 STAC3 TFCP2L1 TRPC3 TSSK2 TYR USP53
Column: pone.0123047.s005.xlsx-Table_S4_C5_MF_trt_5_-_trt_0-Unnamed_275
Caption: Romer Molecular Function gene set analysis comparing 5 mg/kg morphine (trt5) to control (trt0).(XLSX)  Click here for additional data file

Genes (19): HTR6 LILRB5 MSH3 NCOR2 PIK3R2 PRKAG3 SAE1 SGK1 SLC17A4 SLC22A2 SLC2A2 SRD5A1 STAT1 STK25 TFDP1 TRPC4 TSSK3 WRN YY1
Column: pone.0123047.s005.xlsx-Table_S4_C5_MF_trt_5_-_trt_0-Unnamed_276
Caption: Romer Molecular Function gene set analysis comparing 5 mg/kg morphine (trt5) to control (trt0).(XLSX)  Click here for additional data file

Genes (19): ADGRL1 HTR7 MAP3K20 MSH4 NDP PIK3R3 PRKCB SAG SGK2 SLC17A5 SLC22A3 SLC2A3 SRD5A2 STAT3 STK4 TFDP2 TRPC5 TSSK4 XRN2
Column: pone.0123047.s005.xlsx-Table_S4_C5_MF_trt_5_-_trt_0-Unnamed_277
Caption: Romer Molecular Function gene set analysis comparing 5 mg/kg morphine (trt5) to control (trt0).(XLSX)  Click here for additional data file

Genes (19): ADGRL2 ICAM1 MSH6 NMB PIKFYVE PRKCE SCG5 SGK3 SLC17A7 SLC22A4 SLC2A4 STAT4 SUFU SUOX TFEC TRPM1 TSSK6 YOD1 ZEB1
Column: pone.0123047.s005.xlsx-Table_S4_C5_MF_trt_5_-_trt_0-Unnamed_278
Caption: Romer Molecular Function gene set analysis comparing 5 mg/kg morphine (trt5) to control (trt0).(XLSX)  Click here for additional data file

Genes (18): ADGRL3 IFNAR1 MSL3 NMU PIM1 PRKCG SERGEF SIK1 SLC19A2 SLC22A6 SLC2A5 STAT5A SURF1 TAX1BP1 TGFB1I1 TRPM2 TTK ZFPM2
Column: pone.0123047.s005.xlsx-Table_S4_C5_MF_trt_5_-_trt_0-Unnamed_279
Caption: Romer Molecular Function gene set analysis comparing 5 mg/kg morphine (trt5) to control (trt0).(XLSX)  Click here for additional data file

Genes (18): AKR1E2 IFNAR2 LRP6 MSRB2 NPFF PIM2 PRKCH SERPINA10 SIK2 SLC1A1 SLC22A7 SLC2A8 STAT5B TBX1 TGIF1 TRPM5 TTN ZNF146
Column: pone.0123047.s005.xlsx-Table_S4_C5_MF_trt_5_-_trt_0-Unnamed_280
Caption: Romer Molecular Function gene set analysis comparing 5 mg/kg morphine (trt5) to control (trt0).(XLSX)  Click here for additional data file

Genes (18): IFNGR1 LRP8 MTERF1 NPPB PINK1 PRKCI SERPINA2 SIK3 SLC1A2 SLC22A8 SLC30A3 STAT6 TCF3 TDO2 THRAP3 TRPV1 TWF1 ZNF185
Column: pone.0123047.s005.xlsx-Table_S4_C5_MF_trt_5_-_trt_0-Unnamed_281
Caption: Romer Molecular Function gene set analysis comparing 5 mg/kg morphine (trt5) to control (trt0).(XLSX)  Click here for additional data file

Genes (18): IFNGR2 LRPAP1 MTF1 NPY PIP4K2B PRKCZ SERPINA4 SKAP1 SLC1A3 SLC23A1 SLC30A4 SUPT4H1 TERF1 TH THRB TRPV2 TXK ZNF22
Column: pone.0123047.s005.xlsx-Table_S4_C5_MF_trt_5_-_trt_0-Unnamed_282
Caption: Romer Molecular Function gene set analysis comparing 5 mg/kg morphine (trt5) to control (trt0).(XLSX)  Click here for additional data file

Genes (17): IGF1R LTK MXD1 NRIP1 PKLR PRKD1 SERPINA5 SLC1A4 SLC23A2 SLC30A5 SMG1 SUPT6H TGFB2 TLE1 TMX1 TRPV5 TYK2
Column: pone.0123047.s005.xlsx-Table_S4_C5_MF_trt_5_-_trt_0-Unnamed_283
Caption: Romer Molecular Function gene set analysis comparing 5 mg/kg morphine (trt5) to control (trt0).(XLSX)  Click here for additional data file

Genes (17): GFUS IGF2R M6PR MXI1 NSD1 PKM PRKD3 SERPINA6 SLC1A5 SLC25A1 SLC31A1 SNRK TADA2A TMF1 TOP2A TRPV6 TYRO3
Column: pone.0123047.s005.xlsx-Table_S4_C5_MF_trt_5_-_trt_0-Unnamed_284
Caption: Romer Molecular Function gene set analysis comparing 5 mg/kg morphine (trt5) to control (trt0).(XLSX)  Click here for additional data file

Genes (17): IGSF1 MAS1 MYBL2 NTF4 PLK1 PRKX SERPINA7 SLC1A6 SLC25A10 SLC31A2 SPHK1 TADA3 TONSL TP63 TXN UHMK1 UQCRC1
Column: pone.0123047.s005.xlsx-Table_S4_C5_MF_trt_5_-_trt_0-Unnamed_285
Caption: Romer Molecular Function gene set analysis comparing 5 mg/kg morphine (trt5) to control (trt0).(XLSX)  Click here for additional data file

Genes (16): IGSF6 MC2R MYC NUDT6 PLK3 SERPINB10 SLC1A7 SLC25A11 SLC34A1 SRPK1 TAF13 TP53BP2 TPD52 TXN2 ULK1 UQCRH
Column: pone.0123047.s005.xlsx-Table_S4_C5_MF_trt_5_-_trt_0-Unnamed_286
Caption: Romer Molecular Function gene set analysis comparing 5 mg/kg morphine (trt5) to control (trt0).(XLSX)  Click here for additional data file

Genes (17): IL10RA MC3R MYCN NUP62 PLK4 PRPS1 SERPINB12 SLC20A1 SLC25A12 SLC34A2 SRPK2 TAF5 TPD52L1 TRAPPC2 TXNDC2 VRK1 ZACN
Column: pone.0123047.s005.xlsx-Table_S4_C5_MF_trt_5_-_trt_0-Unnamed_287
Caption: Romer Molecular Function gene set analysis comparing 5 mg/kg morphine (trt5) to control (trt0).(XLSX)  Click here for additional data file

Genes (16): IL10RB MC4R MYEF2 OASL PMVK PRPS2 SERPINB3 SLC20A2 SLC25A13 SLC34A3 STK10 TAF5L TRADD TRERF1 TXNL1 VRK2
Column: pone.0123047.s005.xlsx-Table_S4_C5_MF_trt_5_-_trt_0-Unnamed_288
Caption: Romer Molecular Function gene set analysis comparing 5 mg/kg morphine (trt5) to control (trt0).(XLSX)  Click here for additional data file

Genes (16): IL12RB1 MC5R MYF5 OSGIN1 PNKP PTK2B SERPINB6 SLC22A1 SLC25A15 SLC35A1 STK11 TARDBP TRAF7 TRIB3 TXNRD1 WNK1
Column: pone.0123047.s005.xlsx-Table_S4_C5_MF_trt_5_-_trt_0-Unnamed_289
Caption: Romer Molecular Function gene set analysis comparing 5 mg/kg morphine (trt5) to control (trt0).(XLSX)  Click here for additional data file

Genes (16): IL12RB2 MCHR1 MYF6 OSM POLA1 PTK6 SERPINB7 SLC22A11 SLC25A19 SLC35A2 STK16 TBR1 TREX1 TRIM22 TXNRD2 WNK2
Column: pone.0123047.s005.xlsx-Table_S4_C5_MF_trt_5_-_trt_0-Unnamed_290
Caption: Romer Molecular Function gene set analysis comparing 5 mg/kg morphine (trt5) to control (trt0).(XLSX)  Click here for additional data file

Genes (16): IL13RA2 MERTK MYNN PCSK1N POLB PTK7 SERPINB8 SLC22A12 SLC25A22 SLC35A3 STK17A TBX1 TRIM24 TRIM39 TYR WNK3
Column: pone.0123047.s005.xlsx-Table_S4_C5_MF_trt_5_-_trt_0-Unnamed_291
Caption: Romer Molecular Function gene set analysis comparing 5 mg/kg morphine (trt5) to control (trt0).(XLSX)  Click here for additional data file

Genes (16): IL15RA MET MYOD1 PCSK9 POLD1 PXK SERPINB9 SLC22A13 SLC25A3 SLC35B1 STK17B TBX21 TRIM28 TRIP10 UGDH WNK4
Column: pone.0123047.s005.xlsx-Table_S4_C5_MF_trt_5_-_trt_0-Unnamed_292
Caption: Romer Molecular Function gene set analysis comparing 5 mg/kg morphine (trt5) to control (trt0).(XLSX)  Click here for additional data file

Genes (16): ATP23 IL1R1 MR1 MYOG PDGFC POLD4 RIPK1 SERPINF1 SLC22A14 SLC25A4 SLC35B2 TBX22 TRIM32 TRIP13 UQCR11 WHR1
Column: pone.0123047.s005.xlsx-Table_S4_C5_MF_trt_5_-_trt_0-Unnamed_293
Caption: Romer Molecular Function gene set analysis comparing 5 mg/kg morphine (trt5) to control (trt0).(XLSX)  Click here for additional data file

Genes (15): IL22RA1 MAP3K20 MSR1 PENK POLE RIPK2 SERPING1 SLC22A2 SLC25A5 SLC35B4 STK3 TBX4 TRIP11 TRIP6 UQCRC1
Column: pone.0123047.s005.xlsx-Table_S4_C5_MF_trt_5_-_trt_0-Unnamed_294
Caption: Romer Molecular Function gene set analysis comparing 5 mg/kg morphine (trt5) to control (trt0).(XLSX)  Click here for additional data file

Genes (15): IL22RA2 MST1R NANOG PF4 POLE2 RIPK3 SERPINH1 SLC22A3 SLC26A4 SLC37A4 STK36 TBX5 TRIP12 TRPC4AP UQCRH
Column: pone.0123047.s005.xlsx-Table_S4_C5_MF_trt_5_-_trt_0-Unnamed_295
Caption: Romer Molecular Function gene set analysis comparing 5 mg/kg morphine (trt5) to control (trt0).(XLSX)  Click here for additional data file

Genes (15): IL27RA MTNR1A NEUROD2 PGF POLE3 RIPK4 SERPINI1 SLC22A4 SLC28A2 SLC38A3 STK38 TCF15 TRIP13 TRPV4 VCL
Column: pone.0123047.s005.xlsx-Table_S4_C5_MF_trt_5_-_trt_0-Unnamed_296
Caption: Romer Molecular Function gene set analysis comparing 5 mg/kg morphine (trt5) to control (trt0).(XLSX)  Click here for additional data file

Genes (15): IL2RA MTNR1B NEUROG1 PICK1 POLE4 ROCK1 SERPINI2 SLC22A6 SLC29A1 SLC39A2 STK38L TCF19 TRIP4 TSC2 WWOX
Column: pone.0123047.s005.xlsx-Table_S4_C5_MF_trt_5_-_trt_0-Unnamed_297
Caption: Romer Molecular Function gene set analysis comparing 5 mg/kg morphine (trt5) to control (trt0).(XLSX)  Click here for additional data file

Genes (15): IL2RB MUSK NFAT5 PIDD1 POLG ROCK2 SET SLC22A7 SLC29A2 SLC3A1 STK4 TCF25 TRRAP TTN XDH
Column: pone.0123047.s005.xlsx-Table_S4_C5_MF_trt_5_-_trt_0-Unnamed_298
Caption: Romer Molecular Function gene set analysis comparing 5 mg/kg morphine (trt5) to control (trt0).(XLSX)  Click here for additional data file

Genes (14): IL2RG NCR2 NFATC1 PIK3R1 POLG2 ROR1 SFN SLC22A8 SLC2A1 SLC3A2 STRADA TCF3 TSG101 TYR
Column: pone.0123047.s005.xlsx-Table_S4_C5_MF_trt_5_-_trt_0-Unnamed_299
Caption: Romer Molecular Function gene set analysis comparing 5 mg/kg morphine (trt5) to control (trt0).(XLSX)  Click here for additional data file

Genes (14): IL31RA NFAM1 NFATC2 PITPNM3 POLH ROR2 SH3BP5 SLC23A1 SLC2A2 SLC40A1 STRADB TCF4 TYRP1 UBP1
Column: pone.0123047.s005.xlsx-Table_S4_C5_MF_trt_5_-_trt_0-Unnamed_300
Caption: Romer Molecular Function gene set analysis comparing 5 mg/kg morphine (trt5) to control (trt0).(XLSX)  Click here for additional data file

Genes (14): IL3RA NFE2 NMBR PLXNB1 POLI RPS6KA1 SIPA1 SLC23A2 SLC2A3 SLC43A1 TAB1 TCFL5 UBQLN4 UTF1
Column: pone.0123047.s005.xlsx-Table_S4_C5_MF_trt_5_-_trt_0-Unnamed_301
Caption: Romer Molecular Function gene set analysis comparing 5 mg/kg morphine (trt5) to control (trt0).(XLSX)  Click here for additional data file

Genes (14): IL4R NFE2L1 NMUR1 PLXNC1 POLQ RPS6KA2 SLC25A1 SLC2A4 SLC4A1 SNCB TAF1 TFAM UPF2 VGLL1
Column: pone.0123047.s005.xlsx-Table_S4_C5_MF_trt_5_-_trt_0-Unnamed_302
Caption: Romer Molecular Function gene set analysis comparing 5 mg/kg morphine (trt5) to control (trt0).(XLSX)  Click here for additional data file

Genes (14): IL5RA NFE2L2 NMUR2 PNOC POLR1C RPS6KA3 SLC25A10 SLC2A5 SLC4A11 SOCS1 TAF1L TFAP2B UPK1A VHL
Column: pone.0123047.s005.xlsx-Table_S4_C5_MF_trt_5_-_trt_0-Unnamed_303
Caption: Romer Molecular Function gene set analysis comparing 5 mg/kg morphine (trt5) to control (trt0).(XLSX)  Click here for additional data file

Genes (14): IL6R NFE2L3 NPBWR1 POLR2D POMC RPS6KA5 SLC25A11 SLC2A8 SLC4A2 SOCS3 TAOK2 TFAP2C USF2 YAF2
Column: pone.0123047.s005.xlsx-Table_S4_C5_MF_trt_5_-_trt_0-Unnamed_304
Caption: Romer Molecular Function gene set analysis comparing 5 mg/kg morphine (trt5) to control (trt0).(XLSX)  Click here for additional data file

Genes (14): IL6ST NFIB NPBWR2 POLR2E PPARGC1B RPS6KB2 SLC25A12 SLC30A3 SLC4A3 SOS1 TAOK3 TFAP4 VAPB YWHAZ
Column: pone.0123047.s005.xlsx-Table_S4_C5_MF_trt_5_-_trt_0-Unnamed_305
Caption: Romer Molecular Function gene set analysis comparing 5 mg/kg morphine (trt5) to control (trt0).(XLSX)  Click here for additional data file

Genes (14): IL7R NFIC NPR2 POLR2I PPY RPS6KC1 SLC25A13 SLC30A4 SLC4A4 SPINK5 TEK TFCP2 VWF YY1
Column: pone.0123047.s005.xlsx-Table_S4_C5_MF_trt_5_-_trt_0-Unnamed_306
Caption: Romer Molecular Function gene set analysis comparing 5 mg/kg morphine (trt5) to control (trt0).(XLSX)  Click here for additional data file

Genes (14): IL9R NFIL3 NPY POLR2J PRL RYK SLC25A15 SLC30A5 SLC5A1 SPINT1 TESK1 TFCP2L1 WAS ZBTB32
Column: pone.0123047.s005.xlsx-Table_S4_C5_MF_trt_5_-_trt_0-Unnamed_307
Caption: Romer Molecular Function gene set analysis comparing 5 mg/kg morphine (trt5) to control (trt0).(XLSX)  Click here for additional data file

Genes (13): INSR NFIX POLR2L PRLH SGK1 SLC25A19 SLC31A1 SLC5A2 SPINT2 TESK2 TFDP1 XPA ZEB1
Column: pone.0123047.s005.xlsx-Table_S4_C5_MF_trt_5_-_trt_0-Unnamed_308
Caption: Romer Molecular Function gene set analysis comparing 5 mg/kg morphine (trt5) to control (trt0).(XLSX)  Click here for additional data file

Genes (14): INTS6 MAP3K20 NFKB1 NRP1 POLR3C PROK2 SGK2 SLC25A22 SLC31A2 SLC5A3 SPP2 TFEC TGFA ZFPM2
Column: pone.0123047.s005.xlsx-Table_S4_C5_MF_trt_5_-_trt_0-Unnamed_309
Caption: Romer Molecular Function gene set analysis comparing 5 mg/kg morphine (trt5) to control (trt0).(XLSX)  Click here for additional data file

Genes (14): ITGAX NFKB2 NRP2 POLR3G PRPF6 SGK3 SLC25A3 SLC34A1 SLC5A5 STUB1 TGFBR1 TGIF1 ZBTB16 ZFX
Column: pone.0123047.s005.xlsx-Table_S4_C5_MF_trt_5_-_trt_0-Unnamed_310
Caption: Romer Molecular Function gene set analysis comparing 5 mg/kg morphine (trt5) to control (trt0).(XLSX)  Click here for additional data file

Genes (14): ITPR1 NFX1 NTRK1 POLR3H PSMC5 SIK1 SLC25A4 SLC34A2 SLC5A6 TAOK3 TGFBR2 THRA ZMIZ2 ZNF408
Column: pone.0123047.s005.xlsx-Table_S4_C5_MF_trt_5_-_trt_0-Unnamed_311
Caption: Romer Molecular Function gene set analysis comparing 5 mg/kg morphine (trt5) to control (trt0).(XLSX)  Click here for additional data file

Genes (14): ITPR2 NFYA OPCML POLR3K PTH SIK2 SLC25A5 SLC34A3 SLC5A7 TESC TIE1 TP53 ZNF136 ZXDA
Column: pone.0123047.s005.xlsx-Table_S4_C5_MF_trt_5_-_trt_0-Unnamed_312
Caption: Romer Molecular Function gene set analysis comparing 5 mg/kg morphine (trt5) to control (trt0).(XLSX)  Click here for additional data file

Genes (14): ITPR3 NFYB OPN4 POLRMT PTHLH SIK3 SLC26A4 SLC35A1 SLC6A14 THBS1 TLK1 TP73 ZNF274 ZXDC
Column: pone.0123047.s005.xlsx-Table_S4_C5_MF_trt_5_-_trt_0-Unnamed_313
Caption: Romer Molecular Function gene set analysis comparing 5 mg/kg morphine (trt5) to control (trt0).(XLSX)  Click here for additional data file

Genes (13): KDR NFYC OPRD1 PRIM1 PYY SKAP1 SLC27A4 SLC35A2 SLC6A2 THY1 TLK2 TRERF1 ZNF593
Column: pone.0123047.s005.xlsx-Table_S4_C5_MF_trt_5_-_trt_0-Unnamed_314
Caption: Romer Molecular Function gene set analysis comparing 5 mg/kg morphine (trt5) to control (trt0).(XLSX)  Click here for additional data file

Genes (13): KIR2DL1 NKX2-5 OPRK1 PRIM2 QRFP SLC28A2 SLC35A3 SLC6A5 SMG1 TIAM1 TNIK TRIM22 ZNF85
Column: pone.0123047.s005.xlsx-Table_S4_C5_MF_trt_5_-_trt_0-Unnamed_315
Caption: Romer Molecular Function gene set analysis comparing 5 mg/kg morphine (trt5) to control (trt0).(XLSX)  Click here for additional data file

Genes (13): KIR2DL3 NKX2-6 OPRM1 PRKACB RASA1 SLC29A1 SLC35B1 SLC6A6 SNRK TIAM2 TNK2 TRIM25 ZNHIT3
Column: pone.0123047.s005.xlsx-Table_S4_C5_MF_trt_5_-_trt_0-Unnamed_316
Caption: Romer Molecular Function gene set analysis comparing 5 mg/kg morphine (trt5) to control (trt0).(XLSX)  Click here for additional data file

Genes (12): KIR2DL4 NME2 OR1D2 PRKACG REEP1 SLC29A2 SLC35B2 SLC6A8 SPHK1 TIMP1 TP53RK TRIM28
Column: pone.0123047.s005.xlsx-Table_S4_C5_MF_trt_5_-_trt_0-Unnamed_317
Caption: Romer Molecular Function gene set analysis comparing 5 mg/kg morphine (trt5) to control (trt0).(XLSX)  Click here for additional data file

Genes (12): KIR3DL1 NPAS1 OR1D5 PRKAG1 REN SLC2A1 SLC35B4 SLC6A9 SRPK1 TIMP2 TRIB1 TRIM29
Column: pone.0123047.s005.xlsx-Table_S4_C5_MF_trt_5_-_trt_0-Unnamed_318
Caption: Romer Molecular Function gene set analysis comparing 5 mg/kg morphine (trt5) to control (trt0).(XLSX)  Click here for additional data file

Genes (12): KISS1R NPAS2 OR2C1 PRKAG3 RLN1 SLC2A2 SLC37A4 SLC7A10 SRPK2 TNFAIP8 TRIB2 TRPS1
Column: pone.0123047.s005.xlsx-Table_S4_C5_MF_trt_5_-_trt_0-Unnamed_319
Caption: Romer Molecular Function gene set analysis comparing 5 mg/kg morphine (trt5) to control (trt0).(XLSX)  Click here for additional data file

Genes (11): NR0B1 OR2H2 PRKCB RTP1 SLC2A3 SLC38A3 SLC7A11 STK10 TNFSF14 TRIM27 TSC22D3
Column: pone.0123047.s005.xlsx-Table_S4_C5_MF_trt_5_-_trt_0-Unnamed_320
Caption: Romer Molecular Function gene set analysis comparing 5 mg/kg morphine (trt5) to control (trt0).(XLSX)  Click here for additional data file

Genes (12): KLRB1 NR1H4 OR2S2 PRKCE RTP2 SLC2A4 SLC39A2 SLC7A2 STK11 TNK2 TRIO UBN1
Column: pone.0123047.s005.xlsx-Table_S4_C5_MF_trt_5_-_trt_0-Unnamed_321
Caption: Romer Molecular Function gene set analysis comparing 5 mg/kg morphine (trt5) to control (trt0).(XLSX)  Click here for additional data file

Genes (11): KLRC1 NR1I3 OR3A1 PRKCG SAA1 SLC2A5 SLC3A1 SLC7A4 STK16 TPD52L1 UBP1
Column: pone.0123047.s005.xlsx-Table_S4_C5_MF_trt_5_-_trt_0-Unnamed_322
Caption: Romer Molecular Function gene set analysis comparing 5 mg/kg morphine (trt5) to control (trt0).(XLSX)  Click here for additional data file

Genes (12): KLRC2 NR2C2 OSMR PRKCH SCG2 SLC2A8 SLC3A2 SLC7A5 STK17A TRIAP1 TSSK2 UHRF1
Column: pone.0123047.s005.xlsx-Table_S4_C5_MF_trt_5_-_trt_0-Unnamed_323
Caption: Romer Molecular Function gene set analysis comparing 5 mg/kg morphine (trt5) to control (trt0).(XLSX)  Click here for additional data file

Genes (12): KLRC3 NR2F1 OXTR PRKCI SDCBP SLC30A3 SLC40A1 SLC7A6 STK17B TRIM23 TSSK3 USF2
Column: pone.0123047.s005.xlsx-Table_S4_C5_MF_trt_5_-_trt_0-Unnamed_324
Caption: Romer Molecular Function gene set analysis comparing 5 mg/kg morphine (trt5) to control (trt0).(XLSX)  Click here for additional data file

Genes (12): KLRD1 NR3C1 P2RX1 PRKCZ SECTM1 SLC30A4 SLC43A1 SLC7A8 TRIO TSSK4 VAV1 WHR1
Column: pone.0123047.s005.xlsx-Table_S4_C5_MF_trt_5_-_trt_0-Unnamed_325
Caption: Romer Molecular Function gene set analysis comparing 5 mg/kg morphine (trt5) to control (trt0).(XLSX)  Click here for additional data file

Genes (12): KLRF1 NR3C2 P2RX5 PRKD1 SEMA4D SLC30A5 SLC44A1 SLC7A9 STK3 TSC2 TSSK6 XBP1
Column: pone.0123047.s005.xlsx-Table_S4_C5_MF_trt_5_-_trt_0-Unnamed_326
Caption: Romer Molecular Function gene set analysis comparing 5 mg/kg morphine (trt5) to control (trt0).(XLSX)  Click here for additional data file

Paper: PMC4386824 (part 7 of 41)
